Paper: PMC11545554 (part 2 of 2)
Source: Rummagene, which extracts columns of genes from supplementary tables. Genes are given as human symbols even where the study used another organism, and not in the table's order.

Column: 13040_2024_405_MOESM1_ESM.xlsx-Table_S2-ensgid
Genes (1678): A1BG, A4GALT, A4GNT, AASDHPPT, ABHD10, ABLIM3, ABO, ACAA1, ACADM, ACADSB, ACADVL, ACAN, ACAP2, ACAT1, ACAT2, ACBD6, ACBD7, ACE, ACOT13, ACP1, ACP5, ACP6, ACSF2, ACVRL1, ACY1, ACYP2, ADAM22, ADAM23, ADAM9, ADAMTS13, ADAMTS5, ADAMTSL1, ADAMTSL2, ADGRE2, ADGRF5, ADH1A, ADH1C, ADH4, ADH5, ADH6, ADH7, ADI1, ADIPOQ, ADK, ADM2, AFM, AGER, AGFG1, AGRN, AGRP, AGT, AHSG, AIF1, AIF1L, AK1, AKR1A1, AKR1B1, AKR1C3, AKR1C4, AKR1D1, AKR7A2, AKR7A3, ALAD, ALCAM, ALDH1A1, ALDH2, ALDH3A1, ALDH3B1, ALDH6A1, ALDOB, ALDOC, ALKBH3, ALOX15B, AMBP, AMIGO2, AMY1A, AMY2A, AMY2B, ANG, ANGPT1, ANGPT2, ANGPTL1, ANGPTL3, ANGPTL4, ANKRD27, ANTXR1, ANTXR2, ANXA1, ANXA11, ANXA2, ANXA4, ANXA5, ANXA7, AOC1, AOC2, AP1G2, AP2A2, AP4M1, APCS, APLP2, APMAP, APOA1, APOA4, APOA5, APOB, APOBEC3G, APOC1, APOC3, APOE, APOF, APOH, APOL1, APOL3, APOM, APP, APRT, ARB2A, ARF4, ARFIP1, ARG1, ARHGAP25, ARHGEF25, ARL3, ARL4D, ARPC1B, ARRB1, ARSA, ARSB, ARSK, ART3, ART4, AS3MT, ASAH2, ASF1A, ASGR1, ASIP, ASL, ASPH, ASPN, ASRGL1, ATF6, ATOX1, ATP1B2, ATRN, ATXN3, AZGP1, B3GALT6, B3GAT3, B3GNT2, B3GNT8, B4GALT1, B4GALT2, B4GALT6, B4GALT7, BCAM, BCAN, BCAT2, BCHE, BCL10, BDH2, BDNF, BET1L, BID, BIN1, BLVRB, BMP1, BMP7, BMPER, BOC, BOLA1, BOLA3, BPGM, BPHL, BPI, BPIFA2, BPIFB1, BPNT1, BRD2, BRSK2, BST1, BTC, BTD, BTN3A1, BTN3A3, BTNL8, C1QC, C1QL1, C1QTNF3, C1QTNF5, C1QTNF9, C1R, C1RL, C1S, C1orf198, C2, C3, C4BPA, C5, C6, C7, C8G, C9, CA1, CA10, CA11, CA12, CA13, CA3, CA6, CA8, CACNA2D3, CACYBP, CADM1, CALB2, CALCB, CALCOCO2, CAMK2D, CAMP, CAPG, CAPN2, CASP3, CASS4, CAT, CBL, CBLN1, CBLN4, CBR1, CBR3, CCDC126, CCDC134, CCDC50, CCDC80, CCL11, CCL14, CCL17, CCL18, CCL19, CCL21, CCL22, CCL23, CCL25, CCL27, CCL28, CCL3L3, CCL5, CCL7, CCL8, CCM2, CCNH, CCS, CCT5, CD109, CD14, CD160, CD177, CD200, CD200R1, CD209, CD244, CD248, CD274, CD300A, CD300C, CD33, CD36, CD4, CD46, CD48, CD55, CD58, CD59, CD5L, CD68, CD7, CD72, CD86, CD8A, CDCP1, CDH17, CDH5, CDHR5, CDKN1B, CDNF, CDON, CEACAM8, CEL, CELA2A, CES1, CETN3, CFD, CFH, CFHR1, CFHR2, CFHR3, CFHR4, CFHR5, CFI, CFL2, CHAD, CHGA, CHGB, CHI3L1, CHI3L2, CHIT1, CHKB, CHL1, CHMP2B, CHRD, CHRDL2, CHST11, CHST12, CHST15, CHST4, CHST9, CILP2, CINP, CKMT1A, CKMT2, CLEC11A, CLEC12A, CLEC1B, CLEC3B, CLEC4C, CLEC4G, CLIC5, CLINT1, CLMP, CLN5, CLPS, CLSTN1, CLSTN2, CMBL, CMPK1, CNDP1, CNN1, CNP, CNPY3, CNRIP1, CNTFR, CNTN1, CNTN2, CNTN4, CNTN5, CNTNAP2, COCH, COL10A1, COL11A2, COL15A1, COL18A1, COL1A1, COL28A1, COL2A1, COL3A1, COL6A1, COL6A2, COL6A3, COL9A1, COLEC10, COLEC11, COLEC12, COLGALT1, COMP, COMT, CP, CPA4, CPB1, CPB2, CPLX1, CPLX2, CPM, CPN2, CPNE1, CPOX, CPQ, CPXM1, CPZ, CR1, CR2, CRABP2, CRADD, CRAT, CREB3L4, CREG1, CRELD1, CRH, CRHBP, CRIPTO, CRISP2, CRISPLD2, CRLF1, CRNN, CROT, CRP, CRTAC1, CRTAM, CRYBB1, CRYGD, CRYZ, CSF1R, CSF2RB, CSGALNACT2, CSK, CSNK2B, CSRP1, CST1, CST2, CST3, CST4, CST5, CST6, CST7, CTRB1, CTRB2, CTSB, CTSD, CTSE, CTSF, CTSH, CTSO, CTSS, CTSV, CTSZ, CX3CL1, CXCL1, CXCL10, CXCL11, CXCL12, CXCL16, CXCL5, CXCL6, CXCL8, CXCL9, CYB5A, CYB5D2, CYB5R2, CYTL1, DAPK2, DAPP1, DARS2, DBI, DBNL, DCLK1, DCTD, DCTPP1, DCXR, DDOST, DDT, DECR1, DECR2, DEF6, DEFA5, DEFB1, DEFB104A, DEFB4A, DHX58, DKK1, DKK3, DKKL1, DLD, DLK1, DLK2, DLL1, DLL4, DMKN, DNAJA4, DNAJB1, DNAJB11, DNAJB12, DNAJB14, DNAJB4, DNAJB6, DNAJB9, DNAJC10, DNAJC17, DNAJC27, DNAJC30, DNER, DOC2B, DOK2, DPEP1, DPEP2, DPP7, DPT, DPY30, DSC2, DSCAM, DSG2, DTD1, DTD2, DTX3L, DTYMK, DUSP13B, DUSP28, DUT, DYNLL2, EBI3, ECH1, ECHS1, ECI2, ECM1, EDAR, EDIL3, EFEMP1, EFNA3, EFNA5, EFNB2, EGF, EGFLAM, EGFR, EGLN1, EHBP1, EIF1AD, EIF2B1, ELANE, ELMO1, EMILIN3, ENDOU, ENG, ENGASE, ENO2, ENO3, ENPEP, ENPP2, ENPP5, ENPP6, ENPP7, ENTPD1, ENTPD5, ENTPD6, EPB41, EPHA1, EPHA10, EPHA2, EPHA4, EPHA5, EPHB1, EPHB2, EPHB4, EPHB6, EPO, ERAP1, ERAP2, ERBB3, ERLEC1, ESAM, ESD, ESM1, ETFA, EVA1C, EVL, F10, F11, F13B, F2, F5, F7, FABP1, FABP2, FABP4, FAH, FAHD1, FAIM, FAM151A, FAM171A1, FAM171B, FAM177A1, FAM20A, FAM20B, FAM3B, FAM3D, FAP, FAS, FASN, FBLN1, FBLN5, FBP1, FBP2, FCER2, FCGR2A, FCGR2B, FCGR3A, FCGR3B, FCN1, FCN2, FCN3, FCRL1, FCRL3, FCRL4, FCRL6, FCRLB, FER, FETUB, FGF2, FGF23, FGFBP1, FGFBP3, FGFR1, FGFR3, FGG, FGL1, FGL2, FGR, FH, FHIT, FIS1, FJX1, FKBP1B, FKBP2, FKBP4, FKBP7, FLII, FLRT2, FLRT3, FLT1, FLT4, FMOD, FN1, FOLH1, FOLR2, FOLR3, FOXO3, FRZB, FSTL1, FSTL3, FSTL4, FTCD, FTL, FUT3, FUT5, FUT8, G3BP1, GAA, GABARAPL2, GALNT16, GALP, GAPDH, GAS1, GAS6, GATM, GBP1, GBP2, GC, GCA, GCKR, GCLM, GDF15, GDI2, GFER, GFRA1, GFRA2, GFRAL, GGH, GGPS1, GHR, GIP, GKN2, GLB1, GLCE, GLIPR1, GLIPR2, GLO1, GLRX, GLRX2, GLRX3, GLTPD2, GLUL, GM2A, GMDS, GMPR, GMPR2, GNGT2, GNLY, GNMT, GNPDA1, GNPNAT1, GNPTG, GNRH2, GNS, GOLM1, GP1BA, GP5, GP6, GPC1, GPC5, GPCPD1, GPD1, GPN1, GPNMB, GPT, GPX7, GRAMD1C, GRAP, GRAP2, GREM1, GREM2, GRHPR, GRN, GSN, GSR, GSS, GSTA1, GSTM1, GSTM3, GSTM4, GSTO1, GSTP1, GSTT2B, GSTZ1, GUCA2B, GUK1, GUSB, GXYLT1, GZMA, GZMB, GZMK, GZMM, H6PD, HABP4, HADH, HAGH, HAPLN1, HAPLN4, HAVCR1, HAVCR2, HBEGF, HBQ1, HBZ, HDGF, HDHD2, HDHD3, HEBP1, HEXB, HEXIM1, HEXIM2, HGD, HGF, HGFAC, HHIP, HIBCH, HINT1, HK2, HMBS, HMGCS2, HMOX1, HNRNPAB, HOMER2, HP, HPCAL1, HPGDS, HPSE, HRG, HS3ST3B1, HS6ST1, HS6ST3, HSD17B14, HSF1, HSP90B1, HSPA13, HSPA1A, HSPA1B, HSPA1L, HSPB1, HSPG2, HTATIP2, HTN3, HTRA1, HYAL1, IBSP, ICAM1, ICAM4, ICAM5, ICOSLG, IDH1, IDI1, IDI2, IDO1, IDUA, IFI16, IFIT3, IFNAR1, IFNGR1, IFNL3, IFNLR1, IGDCC4, IGF1R, IGF2R, IGFALS, IGFBP1, IGFBP2, IGFBP3, IGFBP4, IGFBP5, IGFBP6, IGFBP7, IGFLR1, IGLL1, IGLON5, IGSF3, IGSF8, IHH, IL10RB, IL11RA, IL12B, IL12RB1, IL15RA, IL16, IL17B, IL17RA, IL17RD, IL18R1, IL18RAP, IL1R1, IL1R2, IL1RAP, IL1RN, IL20RA, IL22, IL22RA2, IL27RA, IL2RA, IL2RB, IL33R, IL36R, IL5RA, IL6R, IL6ST, IL7R, IL9, INHBA, INHBB, INHBC, INPP5B, INSL5, INSR, IRAK4, IRF2, IRF3, ISG15, ISLR2, ISOC1, ITGA2, ITIH1, ITIH2, ITIH3, ITIH4, ITIH5, ITLN1, ITPA, ITPKA, IVD, JAG1, JUND, KCNAB2, KDR, KIAA1549L, KIR2DL3, KIR2DL4, KIRREL2, KIT, KL, KLB, KLC1, KLK10, KLK11, KLK12, KLK13, KLK14, KLK3, KLK7, KLK8, KLKB1, KLRB1, KNG1, KPNA2, KPNA6, KREMEN1, KRT1, KRT20, KRT5, KYNU, LACRT, LAG3, LAMC2, LANCL1, LAP3, LAYN, LBP, LCN1, LCN2, LCP1, LCT, LDHA, LDHB, LDHC, LDLRAP1, LEAP2, LECT2, LEFTY2, LEPR, LGALS2, LGALS3, LGALS3BP, LGALS4, LGALS9, LGMN, LGR4, LGR5, LHB, LIFR, LILRA2, LILRA4, LILRA5, LILRA6, LILRB1, LILRB2, LILRB3, LILRB5, LIMA1, LINGO1, LIPN, LMAN2, LMAN2L, LOXL3, LPO, LRIG1, LRIG3, LRP10, LRP11, LRP12, LRP4, LRP8, LRPAP1, LRRC15, LRRC32, LRRC4B, LRRC4C, LRRTM2, LRRTM4, LSAMP, LTBP4, LTF, LUM, LY75, LY9, LYPD3, LYPLAL1, LYVE1, LYZ, LZIC, MAGI2, MAN1A2, MAN1C1, MAN2B2, MANBA, MANEA, MANF, MANSC1, MANSC4, MAP1LC3A, MAP2K1, MAP2K3, MAP3K3, MAPK12, MAPK13, MAPK3, MAPK8, MAPK9, MAPKAPK2, MAPRE1, MAPRE2, MARK3, MASP1, MATN2, MATN3, MATN4, MAX, MBL2, MCEE, MCEMP1, MCF2L, MCL1, MDGA1, MDGA2, MDH1, MDK, MET, METAP1, METTL24, MFAP2, MFAP4, MFGE8, MFNG, MGAT1, MGAT2, MGAT4B, MGAT4C, MGP, MIA, MICB, MIF, MINPP1, MLN, MMAB, MMP1, MMP10, MMP12, MMP13, MMP16, MMP19, MMP2, MMP7, MMP8, MMP9, MPG, MPO, MPPED2, MPST, MRC1, MRC2, MSMB, MSMP, MSR1, MST1, MTHFD1, MTHFD2, MTHFS, MTHFSD, MTRF1L, MUC16, MUSK, MVD, MX1, MXRA7, MXRA8, MYBPC1, MYOC, MYOM2, MYZAP, NAAA, NADK, NAGK, NAGLU, NAGPA, NANS, NAP1L4, NAPG, NCAM1, NCAM2, NCAN, NCF1, NCR1, NCR3, NDE1, NDRG3, NDST1, NEGR1, NEK7, NELL1, NEO1, NETO1, NFASC, NFKB1, NHEJ1, NID1, NID2, NIT2, NLGN1, NLGN2, NMB, NME2, NME4, NMRAL1, NMT1, NMT2, NNMT, NOG, NOTCH1, NOTCH3, NOTUM, NPDC1, NPL, NPNT, NPPA, NPPB, NPTX1, NPTX2, NPTXR, NPW, NQO1, NQO2, NRBP1, NRCAM, NRP1, NRP2, NRXN3, NSF, NSFL1C, NT5C, NT5C2, NT5C3A, NT5DC3, NT5E, NT5M, NTF3, NTM, NTN1, NTN4, NTNG1, NTRK2, NTRK3, NUCB1, NUDCD3, NUDT12, NUDT2, NUDT5, NUDT9, OAF, OBP2B, OGN, OLA1, OLFM1, OLFM2, OLFML3, OLR1, OMD, OMG, OPCML, OSMR, OVCA2, OXT, P4HB, PAICS, PAK4, PAM, PARK7, PARP1, PARVA, PATE4, PAWR, PCBD1, PCBD2, PCDH10, PCDH9, PCNP, PCOLCE, PCOLCE2, PCSK1, PCSK2, PCSK7, PCSK9, PCYOX1, PDCD1LG2, PDCD5, PDCD6, PDCD6IP, PDE4A, PDE5A, PDGFA, PDGFD, PDGFRA, PDGFRB, PDGFRL, PDHX, PDIA5, PDK1, PDLIM1, PDLIM4, PDXK, PEAR1, PEBP1, PECR, PELO, PENK, PEX14, PF4, PF4V1, PFKM, PGD, PGLS, PGLYRP1, PGLYRP2, PGLYRP3, PGM1, PGM2, PGP, PHPT1, PI3, PIANP, PIGR, PIK3CG, PILRA, PIP, PIP4K2A, PKDCC, PKLR, PKP2, PLA2G12B, PLA2G2A, PLA2G7, PLA2R1, PLAT, PLAU, PLAUR, PLCG1, PLCG2, PLD3, PLEK, PLEKHA1, PLEKHA7, PLG, PLOD2, PLOD3, PLTP, PLXNA1, PLXNA4, PLXNB2, PLXNC1, PLXND1, PMEL, PMM1, PMM2, PMVK, PNKP, PNLIP, PNLIPRP1, PNLIPRP2, PNP, POFUT1, POFUT3, POGLUT1, POLI, POLM, POMC, POMGNT2, POR, POSTN, PPA1, PPA2, PPCS, PPIC, PPID, PPIE, PPIH, PPIL1, PPP1R14A, PPP1R1A, PPP2R5A, PPT1, PRCP, PRDX1, PRDX6, PREP, PRG3, PRKCA, PRKCB, PRKCSH, PROC, PROK2, PROS1, PRPSAP1, PRPSAP2, PRSS1, PRSS2, PRSS22, PRSS27, PRSS3, PRSS57, PRSS8, PRTN3, PSAP, PSAPL1, PSAT1, PSG3, PSG4, PSG5, PSG7, PSG9, PSMB1, PSMB4, PSMD9, PSME1, PSME2, PTEN, PTGDS, PTGES2, PTGFRN, PTGR1, PTHLH, PTK7, PTN, PTPN7, PTPN9, PTPRJ, PTPRS, PTPRU, PXDN, PYGL, PYY, PZP, QDPR, QPCT, QPCTL, QSOX2, RAB1A, RAB21, RAB22A, RAB31, RAB6B, RAD23B, RALB, RAP1GDS1, RARRES1, RARRES2, RBM17, RBP1, RBP4, RBP5, RBP7, RCAN1, RCN1, RECQL, REG1A, REG1B, REG3A, REG3G, REG4, RELT, REN, RET, RETN, REXO2, RFESD, RFK, RGMA, RGMB, RGS18, RHOC, RIPK2, RMDN1, RNASE1, RNASE2, RNASE3, RNASE4, RNASE6, RNASET2, RNPEP, ROBO1, ROBO2, ROR1, ROR2, RPE, RPIA, RPN1, RPS6KA1, RRM1, RRM2B, RSPO1, RSPO3, RSPO4, RTN4IP1, RTN4R, RTP4, S100A12, S100A14, S100A16, S100A2, S100A4, S100A6, S100A7, S100A9, SAA1, SAA2, SAA4, SAR1A, SARS2, SAT2, SBDS, SCARA5, SCARF1, SCARF2, SCG3, SCGB3A1, SCGN, SCIN, SCO2, SCUBE1, SCUBE3, SDCBP2, SDF2, SDF2L1, SDSL, SECTM1, SELE, SELL, SELP, SELPLG, SEMA3C, SEMA3E, SEMA3G, SEMA4A, SEMA4C, SEMA4D, SEMA5A, SEMA6A, SEMA6B, SEMA7A, SEPSECS, SERPINA1, SERPINA10, SERPINA11, SERPINA12, SERPINA3, SERPINA4, SERPINA5, SERPINA9, SERPINB1, SERPINB13, SERPINB4, SERPINB5, SERPINB8, SERPINC1, SERPIND1, SERPINE1, SERPINE2, SERPINF1, SERPINF2, SERPING1, SERPINH1, SEZ6L, SF3B4, SFRP1, SFRP4, SFTPB, SFTPD, SGK3, SH3BGRL2, SH3BGRL3, SH3BP2, SH3GLB2, SHANK3, SHBG, SHH, SHMT1, SIAE, SIGLEC1, SIGLEC12, SIGLEC14, SIGLEC5, SIGLEC6, SIGLEC7, SIGLEC9, SIRPA, SIRPB1, SIRPG, SLAMF6, SLAMF7, SLIT2, SLITRK1, SLITRK3, SLITRK5, SLITRK6, SLMAP, SLPI, SMAD1, SMAP1, SMOC1, SMOC2, SMPD1, SMPDL3A, SNAP29, SNCA, SNPH, SNUPN, SNX1, SNX8, SOD3, SORCS1, SORD, SPARC, SPARCL1, SPATA20, SPHK1, SPHK2, SPINK1, SPINK2, SPINK4, SPINK5, SPINK6, SPINK7, SPINT1, SPINT2, SPINT3, SPOCK2, SPOCK3, SPON1, SPON2, SPP1, SRA1, SRGN, SRI, SRL, ST13, ST3GAL1, ST3GAL6, ST6GALNAC6, ST8SIA6, STAMBP, STAMBPL1, STARD5, STAT3, STAT6, STC1, STIM1, STX7, STX8, SUB1, SULT1A3, SULT2A1, SUMO3, SVEP1, SWAP70, SYK, SYT11, TAC1, TAGLN, TAGLN2, TALDO1, TAPBPL, TAX1BP3, TBCB, TBCE, TCEA2, TCL1A, TCN1, TCN2, TEC, TEK, TES, TESC, TF, TFF1, TFF2, TFF3, TFPI, TFPI2, TFRC, TG, TGFBI, TGFBR3, TGM2, TGM3, TGM4, THBS1, THBS2, THBS3, THBS4, THG1L, THSD1, THYN1, TIE1, TIGIT, TIMD4, TIMP2, TIMP3, TIMP4, TINAGL1, TIRAP, TLL1, TLR1, TLR2, TLR3, TMEFF1, TMEM106A, TMEM106B, TMEM132A, TMEM132B, TMEM132C, TMEM132D, TMEM190, TMEM9, TNC, TNFAIP3, TNFAIP6, TNFAIP8, TNFRSF11B, TNFRSF17, TNFRSF19, TNFRSF1A, TNFRSF1B, TNFRSF21, TNFSF12, TNFSF13B, TNFSF14, TNFSF15, TNFSF8, TNR, TNXB, TP53I3, TPI1, TPM4, TPP1, TPSAB1, TPSB2, TPST1, TPST2, TRDMT1, TREM1, TREM2, TREML1, TREML2, TRIL, TRIM3, TRIO, TSG101, TSSC4, TSTD1, TTL, TWSG1, TXNDC12, TXNDC15, TXNDC5, TXNL4B, TYRO3, UAP1, UBASH3B, UBE2C, UBE2F, UBE2N, UBLCP1, UBXN2B, UCMA, UGDH, UGT1A1, UGT1A6, ULK3, UNC5B, UNC5C, UNC5D, UPP1, UROD, UROS, USP15, USP8, UST, UXS1, VASN, VAT1, VAV1, VEGFA, VEGFC, VIM, VIT, VNN2, VOPP1, VPS26A, VTA1, VTN, VWA1, VWA2, VWC2, VWF, WBP2, WFDC1, WFDC2, WFDC5, WFIKKN1, WFIKKN2, WIF1, WWOX, XCL2, XPNPEP1, XRCC4, XXYLT1, YEATS4, YWHAB, ZFAND1, ZG16B, ZYX
